Paper: PMC12159055
Source: Rummagene, which extracts columns of genes from supplementary tables. Genes are given as human symbols even where the study used another organism, and not in the table's order.

Column: Table1.xlsx-S1-Supplementary_Table_1_The_23_MD_genes_obtained_from_the_TCGA_dataset
Genes (23): ARL2 ARMC10 DNM1L FIS1 MFF MFN1 MFN2 MIEF1 MIEF2 MIGA1 MIGA2 MTCH2 MTFP1 MTFR1 MTFR2 MUL1 OMA1 OPA1 PLD6 RAB24 SLC25A46 SPIRE1 STX17

Column: Table1.xlsx-S2-Supplementary_Table_2_The_217_DEGs_between_MD_clusters
Genes (216): ABCA3 ADAMTS8 AGER ALPL ANLN AQP3 AQP4 AQP5 ARHGAP11A ASF1B ASPM ATAD2 ATOH8 ATP13A4 AURKA AURKB BIRC5 BMAL2 BRCA1 BUB1 BUB1B C1orf116 C4BPA C7 CACNA2D2 CCNA2 CCNB1 CCNB2 CCNE1 CCNE2 CD1A CD207 CDC20 CDC25C CDC6 CDCA2 CDCA3 CDCA5 CDCA8 CDKN3 CDT1 CENPA CENPE CENPF CENPI CENPK CEP55 CHEK1 CHIA CIMIP1 CKAP2 CKAP2L CKS1B CLDN18 CLDN2 CLIC3 CLSPN CLU COL11A1 COXFA4L3 CPAMD8 CRTAC1 CRYM CTHRC1 CTSE CTSH CXCL8 CYP4B1 DEPDC1 DEPDC1B DIAPH3 DMBT1 DSP DTL DUOX1 E2F7 E2F8 ECRG4 ECT2 EGLN3 ELN ELOVL6 ERN2 ESCO2 ESPL1 EXO1 FAM111B FBXO5 FCER1A FGB FOLR1 FOXA2 FOXM1 GGH GGT6 GINS1 GINS2 GJB1 GJB2 GNG4 GPC6 GREM1 GTSE1 HLA-DQB2 HMGA1 HMMR HSD17B6 IGF2BP3 INMT KIF11 KIF14 KIF15 KIF18A KIF20A KIF23 KIF2C KIF4A KIFC1 KPNA2 LMNB1 LRRK2 MAD2L1 MAGEA6 MCM10 MCM2 MCM4 MCM6 MELK MFAP4 MKI67 MMP12 MMP28 MSLN MTFR2 MTHFD2 MYBL2 NAPSA NEIL3 NEK2 NMU OIP5 PAEP PBK PEBP4 PFN2 PGC PIGR PLA2G10 PLA2G1B PLK1 PLK4 PLOD2 PMAIP1 POLE2 POLQ PRAME PRG4 PRR11 PSAT1 RACGAP1 RAD51 RAD51AP1 RAD54L RAP1GAP RFC4 RHOBTB2 RNASE1 ROS1 RPL39L RRM2 SACK1A SACK1D SCGB1A1 SCGB3A1 SCGB3A2 SCNN1B SCTR SELENBP1 SERPINB5 SFTPA1 SFTPA2 SFTPB SFTPC SFTPD SHCBP1 SLC22A3 SLC26A9 SLC2A1 SLPI SPAG5 SPATA18 SPINK5 SPMIP6 SPP1 STEAP1 STIL STMN1 SUSD2 TK1 TMEM163 TMPRSS11E TOP2A TPX2 TRIP13 TROAP TTK TXNRD1 TYMS UBE2C UBE2T UHRF1 VSIG2 WDHD1 WIF1 XRCC2 ZWINT
